Source: Rummagene, which extracts columns of genes from supplementary tables. Genes are given as human symbols even where the study used another organism, and not in the table's order.

Genes (40): AKR1B10, AKR1C1, ALDH3B2, ARC, CA9, CAPS, CCL26, CDH8, CLU, CRYAB, CYP24A1, CYP4F3, EFR3B, HAGHL, HBQ1, HKDC1, HMOX1, HSPA6, IFITM1, IL24, IL33R, INPP5D, LCP1, MAMDC4, MAP1B, MMP1, MMP28, MX2, MXRA5, NEFM, PADI3, PLAAT4, PLCB2, PRODH, RASD1, RDH16, SDCBP2, SDK2, SLC7A11, SOX18
Column: 41598_2020_Article_77816.nxml--Gene_name
Caption: genes included inositol polyphosphate-5-phosphatase D, carbonic anhydrase, proline dehydrogenase, phospholipase, pyrroline-5-carboxylate reductase-like, retinol dehydrogenase 1**6**  List of top 20 up and down regulated transcripts in menthol-flavored e-liquidsUp regulated genesCRYABMMP1AKR1C1HSPA6IL24HKDC1ARCCYP4F3HMOX1LCP1CCL26IL1RL1NEFMSDCBP2RASD1EFR3BCLUMAP1BAKR1B10SLC7A11Down regulated genesCA9INPP5DPLCB2PADI3MXRA5RDH16ALDH3B2MX2HAGHLRARRES3MAMDC4CAPSIFITM1HBQ1CDH8PRODHSDK2MMP28CYP24A1SOX18

Genes (587): AAAS, ABAT, ABCA2, ABCC2, ABHD3, ABHD4, ABHD5, ABL2, ACBD4, ACSF2, ACVR1, ADAMTS1, ADAMTSL4, ADISSP, ADM, ADM2, AGRN, AHCY, AIF1L, AKR1B10, AKR1C1, AKR1C2, AKR1C3, ALDH1B1, ALDH3B2, ALDH7A1, ALOX12, ALOXE3, AMER1, ANK1, ANO9, ANTKMT, APEH, APOL3, APRT, AQP3, ARC, ARHGAP31, ARHGAP4, ARHGEF19, ARRDC3, ASB13, ASCL2, ASIC1, ASIC3, ASNS, ASPH, ASS1, ATF3, ATOSB, ATP13A3, ATP5MC1, B4GALNT1, B4GALNT4, B4GALT2, BCAM, BCL2L10, BFSP1, BHMT2, BMP7, BOK, BOP1, BPIFC, BTBD2, BTG2, BZW2, C3, C9orf72, CA9, CAD, CALB1, CALCA, CALHM6, CALML5, CALU, CAPS, CARD6, CASP4, CASTOR1, CAV1, CBFA2T3, CCDC106, CCDC85B, CCL26, CCN2, CCNA1, CCND2, CD14, CD274, CD55, CD74, CDH3, CDH8, CEBPD, CELSR2, CHAC1, CHCHD10, CIMAP1B, CITED4, CKB, CKMT1A, CKMT1B, CLCA2, CLIC3, CLU, COL16A1, COL4A2, COMTD1, COQ8A, CPAMD8, CPEB4, CPNE7, CRABP2, CRACR2B, CREM, CRYAB, CRYM, CSGALNACT2, CTDSP1, CTSL, CTXN1, CXXC5, CYC1, CYGB, CYLD, CYP1A1, CYP24A1, CYP2W1, CYP4F11, CYP4F3, D2HGDH, DDB2, DDIT4, DDN, DFFB, DGKG, DHRS11, DHX58, DIPK1B, DMAC1, DNAAF3, DNAJA4, DNPH1, DUSP5, DUSP9, DYNC1I1, DYSF, EDARADD, EFHD1, EFNB1, EFR3B, EGR2, EIF2D, ELAPOR1, ELFN2, EPGN, EPN3, EPSTI1, EREG, ERO1B, ETV7, EVA1C, EVL, EYA2, FABP5, FAM181B, FAM20C, FAM219A, FASN, FAT2, FBL, FBLN2, FBXO30, FBXW9, FDXR, FGD3, FGF1, FGFBP1, FGFR3, FIBP, FJX1, FLNC, FNDC10, FOLR3, FOXA1, FTH1, FTL, FXYD3, G0S2, GAB2, GABARAPL1, GADD45A, GADD45G, GALNT18, GAMT, GAS1, GAST, GCK, GCLC, GCLM, GCNA, GCNT2, GCNT3, GEM, GFPT1, GJB6, GK, GLDC, GPAA1, GPAT3, GPX1, GPX3, GSDMD, H1-0, H1-10, H2AC25, H2AJ, HAGHL, HBEGF, HBQ1, HDAC6, HES2, HIF3A, HILPDA, HKDC1, HMOX1, HPDL, HR, HSD11B2, HSD17B3, HSD17B8, HSPA13, HSPA6, HSPB8, HSPG2, HSPH1, HTRA1, ICAM4, ICAM5, ID1, ID3, IER3, IFI44L, IFI6, IFITM1, IFITM3, IFRD1, IGFBP2, IL11, IL12RB2, IL23A, IL24, IL33R, IL6ST, IMPDH2, INKA1, INPP5D, IRF1, ISG15, ISOC2, ITGA4, ITPR1, JAG2, KANK4, KAT2B, KCNK1, KIAA0319, KLHL24, KLHL35, KLK9, KLRG2, KREMEN1, KRT14, KRT19, KRT34, KRT5, KRT7, KRT81, LAMA5, LAMB3, LAMC3, LARGE2, LCP1, LETM2, LFNG, LIG1, LIMS1, LIPH, LONRF3, LRFN1, LRP4, LRRC20, LTBP2, LURAP1L, LY6E, LY96, LYNX1, MACO1, MAFG, MAMDC4, MAP1B, MAP1LC3B, MAP2, MAPK10, MAPK15, MATK, MCM7, MCTP1, ME1, MED13, METAP1D, MEX3A, MFSD1, MGAT3, MIMS2, MMP1, MMP10, MMP23B, MMP28, MMP9, MN1, MPO, MPZL3, MRC2, MRM1, MRPL12, MRPL24, MRPS18B, MSH5, MT1B, MT1F, MT1X, MTARC1, MX2, MXD1, MXRA5, MYBBP1A, MYC, NAP1L2, NAT14, NAV3, NCF2, NDUFV1, NECTIN1, NEFM, NEK6, NIPAL4, NIPSNAP1, NKPD1, NLE1, NLRP7, NLRX1, NME4, NNMT, NOP56, NOS3, NOTCH1, NPC1, NPM3, NPTX1, NPW, NQO1, NR4A2, NREP, NRIP3, NTNG1, NUBP2, NUDT18, NYNRIN, OAS2, OASL, OLFML2A, OLR1, OSGIN1, PADI3, PALM, PANX2, PAPLN, PARP10, PARVB, PCSK9, PFAS, PFKL, PHB2, PHPT1, PIK3R2, PKIB, PLAAT4, PLCB2, PLCG2, PNLIPRP3, PNPLA8, PNPO, PODXL2, POLD1, POLD2, PPP1R14A, PPP1R15A, PRMT1, PRODH, PROM2, PRRT2, PSMB10, PSMD14, PSME1, PTGR1, PTGS2, PTPRN, PTPRR, PTPRS, PTPRU, PYCR3, PYROXD2, QPCT, RAB3B, RAB40B, RAB5IF, RAC3, RALGDS, RAMP1, RANBP9, RAPGEFL1, RASD1, RASD2, RASL10A, RASL10B, RASSF10, RDH16, REEP6, REX1BD, RGMA, RGS14, RIN3, RIPK4, RIT1, RORA, RPL13A, RPP25L, RPUSD2, RRAGC, RRAGD, RRP9, RTN4RL1, RUSC2, S100A7, S100A9, S1PR5, SAA1, SAA2, SAC3D1, SALL2, SAPCD2, SCARB1, SDCBP, SDCBP2, SDHAF4, SDK2, SEC24D, SEL1L3, SELENOH, SELENOW, SEMA6B, SERINC1, SERPINA3, SERPINB2, SERPINF2, SFRP1, SFXN2, SH2D2A, SIGMAR1, SLC25A23, SLC27A5, SLC28A3, SLC29A1, SLC33A2, SLC46A3, SLC66A1, SLC68A1, SLC7A11, SLCO2B1, SLIT2, SMARCD2, SMO, SMPD1, SORBS1, SORD, SORL1, SOX18, SPANXN5, SPINK1, SPRED3, SPRR1A, SPRR1B, SPRR2G, SPRY4, SQSTM1, SRM, SRXN1, ST6GAL1, STAM, STEAP3, STMN3, STX11, STX3, STYK1, SULF2, SULT1A1, SUMF2, SUN3, SYT12, SYTL1, TAC1, TAX1BP1, TCEA3, TDP2, TERT, TEX14, TFAP4, TFPI, TFPI2, TGFBI, TGM1, THBS1, THEM6, TLE2, TLX3, TM4SF1, TM4SF19, TM7SF3, TMEM129, TMEM150A, TMEM187, TMT1A, TMTC1, TNC, TNFRSF18, TNFSF14, TNFSF18, TNFSF9, TNPO1, TNRC6C, TP53INP2, TP63, TRAF1, TRAK2, TRAM1, TRAP1, TRIM36, TRIM66, TRPV3, TSPAN13, TSPO, TTLL12, TTYH2, TXNRD1, TYMP, TYSND1, UBA7, UBE2L6, ULBP2, UNC5B, UNC93B1, UPK2, UPK3B, UPP1, UQCC2, USH1G, USP38, VILL, VWA2, WDR26, WDR4, WDR54, WNT10B, YPEL5, ZBTB43, ZDHHC8, ZFAND2A, ZFAND5, ZNF165, ZNF222, ZNF358, ZNF426, ZNF488, ZNF823, ZNF844, ZXDB
Column: 41598_2020_77816_MOESM3_ESM.xlsx-S2_menthol_flavor_vs_control-Unnamed_0; 41598_2020_77816_MOESM3_ESM.xlsx-S2_menthol_flavor_vs_control-Unnamed_10
Caption: fold changes of | Log2 |> 1 (Q < 0.05) (Fig. 3C, Supplementary dataset **S2**)  Supplementary information 3

Genes (6): CXCL8, GAPDH, IL6, JUN, PTGS2, TP53
Column: 41598_2020_77816_MOESM1_ESM.docx-0-Oligomer
Caption: Supplementary information

Genes (841): A4GALT, ABCA12, ABCA2, ABCC2, ABHD3, ABHD4, ABHD5, ABL2, ACAD9, ACHE, ACKR3, ACSF2, ACVR1, ADAM15, ADAMTSL4, ADGRL1, ADGRL2, ADISSP, ADM2, ADRA1B, ADSL, AGRN, AHCY, AIF1L, AKAP1, AKR1B10, AKR1C1, AKR1C3, ALDH1B1, ALDH3B1, ALDH3B2, ALOX12, ALOXE3, AMER1, ANK1, ANPEP, ANTKMT, ANXA8, ANXA8L1, AOC2, AOC3, APCDD1L, APEH, APOL3, APRT, AQP3, ARC, ARFGEF3, ARHGAP4, ARHGEF12, ARHGEF16, ARHGEF19, ARHGEF4, ARL5B, ARRDC3, ARRDC4, ARSI, ASAP3, ASB13, ASB2, ASCL2, ASIC1, ASIC3, ASMTL, ASNS, ATAD3A, ATF3, ATP11B, ATP13A3, ATP5F1D, ATP5MC1, B3GNT7, B4GALNT4, B4GALT2, BACE2, BCAS4, BCL6, BCS1L, BHMT2, BMP4, BOK, BOP1, BPIFC, BZW2, C3, C7orf57, C9orf72, CA9, CAD, CALML5, CALR, CAMKK1, CASTOR1, CATSPERZ, CAV1, CAVIN2, CBFA2T3, CBLC, CCDC51, CCDC71, CCDC8, CCDC85B, CCL20, CCM2, CCN2, CCNA1, CCNG2, CCSER2, CD14, CD274, CD320, CD55, CDC14A, CDC42EP5, CDCA7, CDH3, CDH8, CDK18, CDK4, CDKN2A, CHAC1, CHCHD10, CHCHD6, CIAO3, CITED4, CKB, CKMT1A, CKMT1B, CLCN5, CLDN12, CLIC3, CLMB, CLU, CLUH, CMTM7, COL4A2, COL5A1, COMTD1, COQ8A, COX5B, CPEB2, CPNE7, CRABP2, CREBRF, CSGALNACT2, CSPG4, CST3, CTDSP1, CTDSPL, CTH, CTSD, CTSH, CTXN1, CUEDC2, CXCL2, CXCL3, CXCL8, CXXC5, CYBA, CYC1, CYGB, CYLD, CYP1A1, CYP1B1, CYP4F11, CYP4F3, D2HGDH, DAPP1, DBNDD1, DBNL, DCAF4, DCTPP1, DCXR, DDB2, DDIT4, DDN, DESI2, DFFB, DHODH, DHRS12, DHRS3, DHX37, DIPK1B, DLK2, DLL4, DMAC1, DNAJC30, DNPH1, DPH2, DPP7, DTYMK, DUSP5, DUSP9, E2F7, EBPL, EDF1, EEF2K, EFCAB13, EFHD2, EFNB1, EFTUD2, EGR1, EHD2, EHMT2, ELAPOR1, ELFN2, ELMO3, ELOVL4, ENO1, ENPP4, EPGN, EPHB2, EPHX2, EPN3, EPPK1, EPS8L2, EREG, ERGIC1, ERO1B, ERVMER34-1, ETV5, EVA1C, EXOC4, EXOSC2, EXOSC4, EXOSC7, F3, FAAP100, FAM107B, FAM171B, FAM181B, FAM20C, FAM53B, FARSA, FASN, FAT2, FBLN1, FBLN2, FBN1, FBXW9, FCHO1, FCRLA, FDXR, FGF21, FGFBP1, FGFR3, FIBP, FJX1, FKBP10, FKBP8, FLNB, FNBP1, FNDC10, FOS, FOSB, FOXA1, FPGS, FSCN1, FUCA1, FUOM, FXYD3, GABARAPL1, GAD1, GADD45A, GAMT, GAS2L3, GAS6, GASK1B, GBGT1, GCH1, GCK, GCLC, GCLM, GCN1, GCNA, GCNT2, GCNT3, GDF15, GEM, GEMIN4, GEMIN5, GFPT1, GJB6, GK, GLDC, GLUL, GNG11, GOLM2, GPAA1, GPAT3, GPC1, GPI, GPNMB, GPX1, GPX4, GRAMD2A, GRHPR, GRM2, GSDMD, GULP1, H1-2, H2AC25, H2AJ, H2AX, HAGHL, HAPSTR1, HBEGF, HBQ1, HDHD5, HECA, HES2, HES6, HILPDA, HKDC1, HMBS, HMGB2, HMOX1, HPDL, HPS6, HR, HSD17B1, HSD17B3, HSD17B8, HSPA13, HSPA8, HSPB1, HSPG2, HTRA1, HYAL2, ICA1, ICAM5, ID1, ID3, IER5L, IFI44L, IFITM1, IFITM3, IFRD1, IFRD2, IGFBP2, IGFBP4, IL11, IL23A, IL24, IL33R, IL6, IL6ST, IMPA2, IMPDH1, IMPDH2, INA, INHBE, INKA1, INPP5D, IPO4, IRS2, ISG15, ISLR2, ISOC2, ITGB4, ITPA, ITPR1, JAG2, JPH2, JUN, KANK4, KAT2B, KATNB1, KCNN4, KDM7A, KDM8, KHDRBS3, KIAA0319, KIF21B, KLF16, KLHL15, KLHL22, KLHL24, KLHL35, KLK10, KLK7, KLK8, KLK9, KLRG2, KRT14, KRT19, KRT34, KRT5, KRT6A, KRT7, KRT81, LAD1, LAMA5, LAMC3, LAMTOR4, LARGE2, LCP1, LDHA, LFNG, LGALS1, LGALS7B, LHPP, LIFR, LIG1, LIPH, LONRF3, LPCAT4, LRFN1, LRP3, LRP5, LRRC20, LRRC45, LRRC75A, LTBP2, LY6D, LY6E, LY96, LYNX1, MAFG, MAP1B, MAP1LC3B, MAP2, MARCHF2, MATK, MCAT, MCM2, MCM3, MCM5, MCM7, MCTP1, MDH2, MECR, MED13, MEIOC, MEIS2, MEIS3, METAP1D, METTL26, MGAT3, MGAT4A, MIF, MLST8, MMP23B, MMP28, MMS19, MN1, MPND, MPRIP, MPZL3, MRM1, MRPL12, MRPL23, MRPL24, MRPL28, MRPS2, MRPS27, MRPS34, MSC, MSLN, MSMO1, MUC16, MVP, MXD1, MXD4, MXRA5, MYBBP1A, MYC, MYEF2, MZT2A, NAP1L2, NAPRT, NAT14, NAV3, NAXE, NCBP2AS2, NCF2, NCLN, NCOA1, NCR3LG1, NDUFA11, NDUFAF8, NDUFB7, NDUFS8, NDUFV1, NECTIN1, NEFM, NEK6, NFATC2, NGFR, NIBAN1, NIPSNAP1, NKPD1, NLE1, NLRP7, NME4, NOC2L, NOC4L, NOL6, NOP56, NOS3, NOTCH1, NPC1, NPM3, NPTX1, NPW, NR4A1, NR4A2, NRIP3, NSMF, NT5DC2, NTNG1, NUBP2, NUDCD3, NUDT18, NUP210, NUP93, NXN, NYNRIN, OAS2, OAS3, OASL, OBSL1, OCLN, OGDH, OLFML2A, OLFML3, OSBPL5, OSGIN1, OSTM1, OTUD3, P2RX5, P2RY2, PACSIN3, PADI3, PAICS, PALM, PAPLN, PAQR7, PARP10, PARVB, PAXX, PCF11, PCIF1, PCSK6, PEMT, PES1, PFAS, PFKL, PGAM5, PGM1, PHB1, PHB2, PHETA2, PHLDB1, PHPT1, PHYH, PIK3R2, PIWIL2, PKIB, PKM, PKP1, PKP3, PLAAT4, PLCB2, PLCH2, PLPP3, PLXNA2, PMP22, PNLIPRP3, PNPO, PODXL2, POLD2, POLR1B, POLR2L, PPARGC1B, PPP1R14A, PPP1R14B, PPP1R15A, PRMT1, PRMT7, PROB1, PRODH, PROM2, PRXL2B, PSKH1, PSMB10, PSME1, PTGES2, PTGR1, PTGS2, PTPRF, PTPRN, PTPRS, PTPRZ1, PUF60, PUS1, PYCARD, PYCR3, PYGB, PYGL, QPCT, QTRT1, RAB20, RAB3A, RABL6, RAC3, RALGDS, RAMP1, RANBP9, RASD1, RASL10B, RASL11B, RBFA, RCL1, RDH16, REEP6, RETREG1, REX1BD, RGS14, RGS16, RIN1, RIN3, RIPK4, RIT1, RND1, RNF6, RORA, RPL10, RPL13, RPL13A, RPL18, RPL18A, RPL27, RPL29, RPL35, RPL7A, RPL8, RPLP0, RPP25L, RPS10, RPS2, RPS5, RPS6KA4, RPS9, RPSA, RRAGC, RRAGD, RRAS, RRP1, RRP7A, RRP9, RRS1, RTEL1, RTN4RL1, RUVBL2, RXRA, RYBP, S100A2, S100A6, S100A9, S1PR5, SAA1, SAC3D1, SALL2, SC5D, SCAND1, SCARB1, SCLY, SCYL2, SDCBP2, SDHA, SDHAF4, SDK2, SELENOW, SEMA3F, SEMA6B, SERINC1, SERINC2, SERPINA3, SERPINB6, SERPINF2, SF3B5, SFN, SFXN4, SGPP2, SH3BP1, SIGMAR1, SIPA1L2, SLC16A14, SLC16A4, SLC19A1, SLC25A1, SLC25A15, SLC25A39, SLC25A45, SLC25A6, SLC27A5, SLC28A3, SLC29A1, SLC2A3, SLC33A2, SLC35D4, SLC38A1, SLC38A5, SLC39A4, SLC46A3, SLC68A1, SLC7A11, SLIT2, SMPD1, SNCG, SORBS1, SORCS2, SORD, SOX12, SOX18, SPRED3, SPRR2D, SPRY4, SPTBN2, SQSTM1, SRM, SRXN1, ST6GAL1, ST6GALNAC4, ST6GALNAC6, STC2, STEAP3, STK25, STMN3, STX11, STX3, SULF2, SUMF2, SUN3, SUSD3, SVEP1, SYTL1, TAC1, TAX1BP1, TBC1D2, TBL3, TCEA3, TDP2, TFAP4, TGFBI, THBS1, THEM6, THOP1, THSD1, TIMP3, TLR6, TLX3, TMEM129, TMEM141, TMEM160, TMEM177, TMEM256, TMEM38B, TMPRSS11E, TMT1A, TMX4, TNFRSF18, TNFRSF8, TNFRSF9, TNFSF18, TNPO1, TNRC6C, TNS4, TP53, TP53INP2, TPCN1, TRABD, TRAF1, TRAK2, TRAP1, TRAPPC6A, TRIB3, TRIM36, TRIM65, TRMT61A, TRPV3, TSPAN1, TSPAN4, TSPO, TSR3, TTC32, TTLL11, TTLL12, TTYH2, TUFM, TXNRD1, TYSND1, UBA7, UBE2L6, UBL3, UCP2, ULBP2, ULK1, ULK2, UNC13A, UNC93B1, UNG, UPK2, UPK3B, UPP1, UQCC2, UQCRC1, URB1, UROS, VARS1, VAV2, VILL, VLDLR, VPS51, VWA1, WAC, WASL, WDR18, WDR4, WNK4, WNT3, WNT4, XYLT2, YDJC, YOD1, YPEL5, ZBTB43, ZDHHC8, ZFAND4, ZFAND5, ZNF165, ZNF184, ZNF395, ZNF433, ZNF460, ZNF488, ZNF76, ZNF844, ZNHIT2, ZXDB
Column: 41598_2020_77816_MOESM2_ESM.xlsx-S1_tobacco_flavor_vs_control-Unnamed_0
Caption: |> 1 in response to e-liquid exposure (Q < 0.05) (Fig. 3C, Supplementary dataset **S1**)  Supplementary information 2

Genes (840): A4GALT, ABCA12, ABCA2, ABCC2, ABHD3, ABHD4, ABHD5, ABL2, ACAD9, ACHE, ACKR3, ACSF2, ACVR1, ADAM15, ADAMTSL4, ADGRL1, ADGRL2, ADISSP, ADM2, ADRA1B, ADSL, AGRN, AHCY, AIF1L, AKAP1, AKR1B10, AKR1C1, AKR1C3, ALDH1B1, ALDH3B1, ALDH3B2, ALOX12, ALOXE3, AMER1, ANK1, ANPEP, ANTKMT, ANXA8, AOC2, AOC3, APCDD1L, APEH, APOL3, APRT, AQP3, ARC, ARFGEF3, ARHGAP4, ARHGEF12, ARHGEF16, ARHGEF19, ARHGEF4, ARL5B, ARRDC3, ARRDC4, ARSI, ASAP3, ASB13, ASB2, ASCL2, ASIC1, ASIC3, ASMTL, ASNS, ATAD3A, ATF3, ATP11B, ATP13A3, ATP5F1D, ATP5MC1, B3GNT7, B4GALNT4, B4GALT2, BACE2, BCAS4, BCL6, BCS1L, BHMT2, BMP4, BOK, BOP1, BPIFC, BZW2, C3, C7orf57, C9orf72, CA9, CAD, CALML5, CALR, CAMKK1, CASTOR1, CATSPERZ, CAV1, CAVIN2, CBFA2T3, CBLC, CCDC51, CCDC71, CCDC8, CCDC85B, CCL20, CCM2, CCN2, CCNA1, CCNG2, CCSER2, CD14, CD274, CD320, CD55, CDC14A, CDC42EP5, CDCA7, CDH3, CDH8, CDK18, CDK4, CDKN2A, CHAC1, CHCHD10, CHCHD6, CIAO3, CITED4, CKB, CKMT1A, CKMT1B, CLCN5, CLDN12, CLIC3, CLMB, CLU, CLUH, CMTM7, COL4A2, COL5A1, COMTD1, COQ8A, COX5B, CPEB2, CPNE7, CRABP2, CREBRF, CSGALNACT2, CSPG4, CST3, CTDSP1, CTDSPL, CTH, CTSD, CTSH, CTXN1, CUEDC2, CXCL2, CXCL3, CXCL8, CXXC5, CYBA, CYC1, CYGB, CYLD, CYP1A1, CYP1B1, CYP4F11, CYP4F3, D2HGDH, DAPP1, DBNDD1, DBNL, DCAF4, DCTPP1, DCXR, DDB2, DDIT4, DDN, DESI2, DFFB, DHODH, DHRS12, DHRS3, DHX37, DIPK1B, DLK2, DLL4, DMAC1, DNAJC30, DNPH1, DPH2, DPP7, DTYMK, DUSP5, DUSP9, E2F7, EBPL, EDF1, EEF2K, EFCAB13, EFHD2, EFNB1, EFTUD2, EGR1, EHD2, EHMT2, ELAPOR1, ELFN2, ELMO3, ELOVL4, ENO1, ENPP4, EPGN, EPHB2, EPHX2, EPN3, EPPK1, EPS8L2, EREG, ERGIC1, ERO1B, ERVMER34-1, ETV5, EVA1C, EXOC4, EXOSC2, EXOSC4, EXOSC7, F3, FAAP100, FAM107B, FAM171B, FAM181B, FAM20C, FAM53B, FARSA, FASN, FAT2, FBLN1, FBLN2, FBN1, FBXW9, FCHO1, FCRLA, FDXR, FGF21, FGFBP1, FGFR3, FIBP, FJX1, FKBP10, FKBP8, FLNB, FNBP1, FNDC10, FOS, FOSB, FOXA1, FPGS, FSCN1, FUCA1, FUOM, FXYD3, GABARAPL1, GAD1, GADD45A, GAMT, GAS2L3, GAS6, GASK1B, GBGT1, GCH1, GCK, GCLC, GCLM, GCN1, GCNA, GCNT2, GCNT3, GDF15, GEM, GEMIN4, GEMIN5, GFPT1, GJB6, GK, GLDC, GLUL, GNG11, GOLM2, GPAA1, GPAT3, GPC1, GPI, GPNMB, GPX1, GPX4, GRAMD2A, GRHPR, GRM2, GSDMD, GULP1, H1-2, H2AC25, H2AJ, H2AX, HAGHL, HAPSTR1, HBEGF, HBQ1, HDHD5, HECA, HES2, HES6, HILPDA, HKDC1, HMBS, HMGB2, HMOX1, HPDL, HPS6, HR, HSD17B1, HSD17B3, HSD17B8, HSPA13, HSPA8, HSPB1, HSPG2, HTRA1, HYAL2, ICA1, ICAM5, ID1, ID3, IER5L, IFI44L, IFITM1, IFITM3, IFRD1, IFRD2, IGFBP2, IGFBP4, IL11, IL23A, IL24, IL33R, IL6, IL6ST, IMPA2, IMPDH1, IMPDH2, INA, INHBE, INKA1, INPP5D, IPO4, IRS2, ISG15, ISLR2, ISOC2, ITGB4, ITPA, ITPR1, JAG2, JPH2, JUN, KANK4, KAT2B, KATNB1, KCNN4, KDM7A, KDM8, KHDRBS3, KIAA0319, KIF21B, KLF16, KLHL15, KLHL22, KLHL24, KLHL35, KLK10, KLK7, KLK8, KLK9, KLRG2, KRT14, KRT19, KRT34, KRT5, KRT6A, KRT7, KRT81, LAD1, LAMA5, LAMC3, LAMTOR4, LARGE2, LCP1, LDHA, LFNG, LGALS1, LGALS7B, LHPP, LIFR, LIG1, LIPH, LONRF3, LPCAT4, LRFN1, LRP3, LRP5, LRRC20, LRRC45, LRRC75A, LTBP2, LY6D, LY6E, LY96, LYNX1, MAFG, MAP1B, MAP1LC3B, MAP2, MARCHF2, MATK, MCAT, MCM2, MCM3, MCM5, MCM7, MCTP1, MDH2, MECR, MED13, MEIOC, MEIS2, MEIS3, METAP1D, METTL26, MGAT3, MGAT4A, MIF, MLST8, MMP23B, MMP28, MMS19, MN1, MPND, MPRIP, MPZL3, MRM1, MRPL12, MRPL23, MRPL24, MRPL28, MRPS2, MRPS27, MRPS34, MSC, MSLN, MSMO1, MUC16, MVP, MXD1, MXD4, MXRA5, MYBBP1A, MYC, MYEF2, MZT2A, NAP1L2, NAPRT, NAT14, NAV3, NAXE, NCBP2AS2, NCF2, NCLN, NCOA1, NCR3LG1, NDUFA11, NDUFAF8, NDUFB7, NDUFS8, NDUFV1, NECTIN1, NEFM, NEK6, NFATC2, NGFR, NIBAN1, NIPSNAP1, NKPD1, NLE1, NLRP7, NME4, NOC2L, NOC4L, NOL6, NOP56, NOS3, NOTCH1, NPC1, NPM3, NPTX1, NPW, NR4A1, NR4A2, NRIP3, NSMF, NT5DC2, NTNG1, NUBP2, NUDCD3, NUDT18, NUP210, NUP93, NXN, NYNRIN, OAS2, OAS3, OASL, OBSL1, OCLN, OGDH, OLFML2A, OLFML3, OSBPL5, OSGIN1, OSTM1, OTUD3, P2RX5, P2RY2, PACSIN3, PADI3, PAICS, PALM, PAPLN, PAQR7, PARP10, PARVB, PAXX, PCF11, PCIF1, PCSK6, PEMT, PES1, PFAS, PFKL, PGAM5, PGM1, PHB1, PHB2, PHETA2, PHLDB1, PHPT1, PHYH, PIK3R2, PIWIL2, PKIB, PKM, PKP1, PKP3, PLAAT4, PLCB2, PLCH2, PLPP3, PLXNA2, PMP22, PNLIPRP3, PNPO, PODXL2, POLD2, POLR1B, POLR2L, PPARGC1B, PPP1R14A, PPP1R14B, PPP1R15A, PRMT1, PRMT7, PROB1, PRODH, PROM2, PRXL2B, PSKH1, PSMB10, PSME1, PTGES2, PTGR1, PTGS2, PTPRF, PTPRN, PTPRS, PTPRZ1, PUF60, PUS1, PYCARD, PYCR3, PYGB, PYGL, QPCT, QTRT1, RAB20, RAB3A, RABL6, RAC3, RALGDS, RAMP1, RANBP9, RASD1, RASL10B, RASL11B, RBFA, RCL1, RDH16, REEP6, RETREG1, REX1BD, RGS14, RGS16, RIN1, RIN3, RIPK4, RIT1, RND1, RNF6, RORA, RPL10, RPL13, RPL13A, RPL18, RPL18A, RPL27, RPL29, RPL35, RPL7A, RPL8, RPLP0, RPP25L, RPS10, RPS2, RPS5, RPS6KA4, RPS9, RPSA, RRAGC, RRAGD, RRAS, RRP1, RRP7A, RRP9, RRS1, RTEL1, RTN4RL1, RUVBL2, RXRA, RYBP, S100A2, S100A6, S100A9, S1PR5, SAA1, SAC3D1, SALL2, SC5D, SCAND1, SCARB1, SCLY, SCYL2, SDCBP2, SDHA, SDHAF4, SDK2, SELENOW, SEMA3F, SEMA6B, SERINC1, SERINC2, SERPINA3, SERPINB6, SERPINF2, SF3B5, SFN, SFXN4, SGPP2, SH3BP1, SIGMAR1, SIPA1L2, SLC16A14, SLC16A4, SLC19A1, SLC25A1, SLC25A15, SLC25A39, SLC25A45, SLC25A6, SLC27A5, SLC28A3, SLC29A1, SLC2A3, SLC33A2, SLC35D4, SLC38A1, SLC38A5, SLC39A4, SLC46A3, SLC68A1, SLC7A11, SLIT2, SMPD1, SNCG, SORBS1, SORCS2, SORD, SOX12, SOX18, SPRED3, SPRR2D, SPRY4, SPTBN2, SQSTM1, SRM, SRXN1, ST6GAL1, ST6GALNAC4, ST6GALNAC6, STC2, STEAP3, STK25, STMN3, STX11, STX3, SULF2, SUMF2, SUN3, SUSD3, SVEP1, SYTL1, TAC1, TAX1BP1, TBC1D2, TBL3, TCEA3, TDP2, TFAP4, TGFBI, THBS1, THEM6, THOP1, THSD1, TIMP3, TLR6, TLX3, TMEM129, TMEM141, TMEM160, TMEM177, TMEM256, TMEM38B, TMPRSS11E, TMT1A, TMX4, TNFRSF18, TNFRSF8, TNFRSF9, TNFSF18, TNPO1, TNRC6C, TNS4, TP53, TP53INP2, TPCN1, TRABD, TRAF1, TRAK2, TRAP1, TRAPPC6A, TRIB3, TRIM36, TRIM65, TRMT61A, TRPV3, TSPAN1, TSPAN4, TSPO, TSR3, TTC32, TTLL11, TTLL12, TTYH2, TUFM, TXNRD1, TYSND1, UBA7, UBE2L6, UBL3, UCP2, ULBP2, ULK1, ULK2, UNC13A, UNC93B1, UNG, UPK2, UPK3B, UPP1, UQCC2, UQCRC1, URB1, UROS, VARS1, VAV2, VILL, VLDLR, VPS51, VWA1, WAC, WASL, WDR18, WDR4, WNK4, WNT3, WNT4, XYLT2, YDJC, YOD1, YPEL5, ZBTB43, ZDHHC8, ZFAND4, ZFAND5, ZNF165, ZNF184, ZNF395, ZNF433, ZNF460, ZNF488, ZNF76, ZNF844, ZNHIT2, ZXDB
Column: 41598_2020_77816_MOESM2_ESM.xlsx-S1_tobacco_flavor_vs_control-Unnamed_10
Caption: |> 1 in response to e-liquid exposure (Q < 0.05) (Fig. 3C, Supplementary dataset **S1**)  Supplementary information 2

Paper: PMC7699635
